Gene lists read by software from the paper's tables and supplementary files (Rummagene). Names were converted to human gene symbols, whatever the organism studied; row order is not kept.

Genes (140): ABL2 ACACB ACTN2 ACVR1 ADAR AKT1 ANLN APC APOD B2M BBOX1 BMPR2 BMX BRAF BUB1B CAMK4 CDH1 CHRM2 CNGA3 COL9A1 CPB1 CTNNB1 CTSL CUBN CUL9 CUX2 CYFIP1 CYP2A13 CYP2C18 DAPK3 DCC DCLK1 DDX39B DOCK2 DPP4 DSP EGFR EIF2AK2 EIF2B5 EPB41L3 EPHA1 EPHA3 EPHA7 EPHA8 ERBB4 ERN1 F11R F2 F5 FAP FER FGA FGFR3 FLNB FLT1 FRS3 FSHR GART GSS GTF2E1 H3C2 HAO1 HCN4 HLA-G HRAS IDE IGF2R IL7R INSR IQGAP1 ITK KDR KIF18A KIF5B KIR3DL1 KIT KRAS LRBA MAGI2 MAP2K4 MAP3K7 MERTK MET MTMR6 MYH7 NCAM2 NCF2 NEK1 NKTR NOTCH1 NRAS NRP1 NTRK1 NTRK3 OPRK1 OSBPL11 PABPC3 PAK5 PASK PATJ PCSK9 PDE10A PGLYRP3 PIK3CA PKN1 PPBP PRKCA PRKCH PRKCI PTEN RB1 RBM12 RET RNASEL ROR2 RWDD1 S1PR1 SAMSN1 SEC13 SEC23A SI SLCO2A1 SLIT2 SPTAN1 SUMF2 TAF1 TBC1D1 TBC1D4 TBX5 TEK TF TLR4 TNIK TOM1 TP53 TRIO UBQLN3 WHRN ZKSCAN5 ZNF224
Column: 1471-2105-15-86-S3.xls-DistributionSummary-Unnamed_0; 1471-2105-15-86-S2.xlsx-AnalyzedStructures-Name
Caption: method with the most significant cluster for analysis. Please see "Distribution Summary" in Additional file**3**  Additional file 3Distribution Summary. A detailed list of Kendall’s Distance for each structure under each of the methods  Click here for file

Genes (15): AKT1 BRAF DPP4 EGFR EIF2AK2 HAO1 HRAS IDE KRAS MAP2K4 NRAS NRP1 PCSK9 PIK3CA TP53
Column: 1471-2105-15-86.pdf-4-Unnamed_0

Genes (13): AKT1 BRAF DPP4 EGFR HRAS IDE KRAS MAP2K4 NRAS NRP1 PCSK9 PIK3CA TP53
Column: 1471-2105-15-86-S5.xlsx-Structural_Comparison-Unnamed_0; 1471-2105-15-86-S6.xlsx-Protein_Level-GraphPACFound-Unnamed_0
Caption: in angiogenesis [40] and axon guidance [41], the most significant cluster directly overlaps the F**5**  Additional file 5Relevant Sites. A review showing which of the iPAC clusters fall within structurally relevant sites  Click here for file

Genes (774): ABCA1 ABCA12 ABCA3 ABCA4 ABCA6 ABCA9 ABCC11 ABCC12 ABL2 ACACB ACCSL ACTN2 ACVR1 ADAR ADCY1 ADCY2 ADCY5 ADCY8 ADCY9 ADGRE3 ADGRF4 ADGRG7 ADGRL4 ADNP2 ADORA3 AFM AGBL2 AGO3 AGTR1 AGXT2 AKT1 ALK AMBN AMHR2 ANK3 ANKRD27 ANKRD30A ANKRD35 ANLN APC APOB APOD ARID2 ARID5B ARMH4 ASCC3 ASPH ATF6 ATG3 ATM ATP11B ATP12A ATP1A2 ATP8A2 ATP9A ATR AURKC AXL B2M B3GNT4 BANK1 BAZ1B BBOX1 BDKRB1 BLTP1 BLTP2 BMPR2 BMS1 BMX BNC1 BPIFB3 BRAF BRINP2 BRSK1 BSN BTBD3 BUB1B C3 C9orf72 CACNA1S CACNA2D1 CAMK4 CAMTA1 CASR CCAR1 CCIN CCKBR CCT5 CD163 CD163L1 CD19 CD22 CD5L CDH1 CDH10 CDH17 CDH18 CDH2 CDH22 CDH3 CDH4 CDH6 CDH8 CDH9 CDHR2 CDK12 CDK15 CDK17 CELSR2 CELSR3 CEP135 CEP250 CFAP58 CFAP61 CFTR CHMP4A CHRM2 CHRM3 CILP CIROZ CIT CIZ1 CLEC4F CLGN CNGA3 CNGB3 CNTN2 CNTN3 CNTN6 CNTNAP2 COBL COL15A1 COL16A1 COL17A1 COL24A1 COL25A1 COL3A1 COL4A4 COL5A1 COL5A2 COL5A3 COL6A3 COL7A1 COL9A1 COPG1 CPAMD8 CPB1 CPLX4 CPN2 CPS1 CPSF2 CRB1 CRTAC1 CRY1 CSMD2 CSPP1 CSRNP3 CTNNB1 CTR9 CTSL CTTNBP2 CUBN CUL9 CUX1 CUX2 CYFIP1 CYP11B1 CYP2A13 CYP2C18 CYP2C19 CYP7B1 DAG1 DAGLA DAPK3 DCC DCLK1 DCLK2 DDX39B DENND2A DGCR8 DHX15 DIDO1 DLG2 DLG5 DLGAP5 DMXL2 DNAAF1 DNAH5 DNAH9 DNAI3 DOCK2 DPP4 DSCAM DSCAML1 DSEL DSG1 DSG4 DSP DTX3L DYNC1H1 DYNC1I1 DYRK1B DYSF DZIP3 ECM1 EDC4 EFEMP1 EGFR EIF2AK2 EIF2B5 ELAVL2 ENAM EPB41L3 EPHA1 EPHA3 EPHA7 EPHA8 EPHB1 EPS8 ERBB4 ERN1 ERVFRD-1 ETAA1 EVC2 EXD2 EXOC1 EXOC4 EXPH5 F11R F2 F5 FAM111A FAM135B FAM171B FAM184A FAM20B FAP FASTKD1 FAT2 FBN2 FBN3 FCGBP FER FER1L6 FGA FGD6 FGFR3 FLACC1 FLG FLNB FLT1 FLT4 FMN2 FMO5 FREM2 FRK FRS3 FRY FSHR GABRA6 GART GBF1 GCN1 GCNT4 GIGYF2 GJA1 GJA8 GLCE GLRA3 GMCL1 GNPAT GOLGA3 GOLGA4 GOLGB1 GP2 GPC5 GPNMB GPR141 GPR149 GPR158 GPR179 GPRIN3 GRID2 GRIN3A GRM8 GSS GTF2E1 GUCY2C H2BC9 H3C2 HAO1 HCN1 HCN4 HCRTR2 HEATR1 HHATL HIVEP2 HLA-G HMCN1 HOXC6 HPS3 HRAS HSPG2 HTR1E HTR1F HTR5A IARS2 IDE IFT140 IGF2R IGSF10 IGSF22 IL12RB2 IL7R INSC INSR INSRR IQCC IQGAP1 IQGAP2 IQUB IRAK1 IRAK3 IRF6 ITGAL ITK ITPKB IYD KAT6B KCNA3 KCNA4 KCNH7 KCNJ12 KCNK9 KCNN2 KCNQ3 KCNQ5 KCNS3 KCTD3 KDR KEL KIAA1217 KIAA1614 KIF14 KIF18A KIF2B KIF5A KIF5B KIR3DL1 KIT KLHL32 KMO KPRP KRAS KRT6A KRT6B LAMA1 LAMA2 LAMB1 LARP4B LCLAT1 LCT LGR4 LHCGR LILRB1 LIMA1 LMCD1 LPIN1 LRBA LRFN5 LRP1 LRP1B LRP2 LRRC15 LRRC7 LRRC8C LRRTM1 LRRTM3 LTN1 LYST MACF1 MAGI2 MAN2B1 MAN2B2 MANEA MAP2 MAP2K4 MAP3K10 MAP3K4 MAP3K7 MAP4 MAP4K3 MAS1L MAST1 MAST2 MC2R MDN1 MELK MERTK MET MIA3 MIB1 MIDEAS MKI67 MLIP MMRN1 MORC3 MOV10 MPO MTHFR MTMR6 MTOR MTTP MUSK MYH1 MYH10 MYH15 MYH2 MYH3 MYH4 MYH7 MYH8 MYLK MYLK2 MYO16 MYO3A MYO3B MYO5C MYOM2 MYT1 NBAS NCAM2 NCAN NCF2 NCKAP1L NDST3 NEBL NEK1 NEK4 NES NIBAN1 NKTR NOTCH1 NOX4 NPHS1 NRAP NRAS NRDE2 NRP1 NRXN1 NRXN3 NTM NTRK1 NTRK3 NUP210L OBSCN OCA2 ODAD2 ODAM OPRK1 OR10A7 OR2M2 OR5B2 OR5D16 OR5H2 OR5T3 OR6A2 OR8H3 OR8K1 OR8U1 OR9Q2 OSBPL11 OSBPL1A OTOF OVGP1 P2RY13 PABPC3 PACS1 PAK3 PAK5 PALD1 PALM2AKAP2 PAPPA PAPPA2 PARP4 PASK PATJ PAXBP1 PCDH15 PCDH20 PCDHA2 PCDHA3 PCDHA4 PCDHB10 PCDHB11 PCDHB15 PCDHB2 PCDHB3 PCDHB7 PCDHGC4 PCDHGC5 PCNT PCSK2 PCSK5 PCSK9 PDE10A PDE11A PDE3A PDE6B PDGFRA PDS5B PDZD2 PEG3 PER3 PGAP1 PGLYRP3 PGLYRP4 PHF20 PHTF1 PIK3CA PIWIL1 PIWIL3 PKD1L1 PKD2L1 PKDREJ PKHD1 PKN1 PKP4 PLA2G4F PLD5 PLEKHF2 PMEL PMPCB PNN PODXL2 POGZ POPDC3 PPBP PPIG PRAMEF12 PRDM9 PRICKLE1 PRKAA2 PRKCA PRKCH PRKCI PRKD1 PRKD3 PRKDC PRMT8 PROKR2 PRPH2 PTCH1 PTEN PTK7 PUM3 QSER1 RALGAPA1 RB1 RB1CC1 RBM12 RBM19 RBM6 RET RIMS4 RIPK1 RNASEL RNF169 RNF213 ROR1 ROR2 ROS1 RP1 RPH3A RPS6KA2 RPS6KB2 RREB1 RTTN RUSC2 RWDD1 RYK RYR1 S1PR1 SALL1 SAMD9 SAMSN1 SAP130 SCAMP3 SCAND3 SCG2 SCN10A SDC1 SDC2 SEC13 SEC14L3 SEC23A SEC23IP SELE SEMA4F SETX SF3B1 SFMBT2 SGIP1 SGO2 SI SIGLEC12 SIM1 SIPA1L1 SLC16A4 SLC20A1 SLC24A2 SLC26A3 SLC27A2 SLC28A2 SLC2A12 SLC4A7 SLC5A3 SLC7A2 SLCO1B1 SLCO1C1 SLCO2A1 SLCO5A1 SLIT1 SLIT2 SLIT3 SLITRK3 SMARCB1 SNRNP200 SNTG1 SON SORCS3 SORL1 SPG11 SPOCD1 SPTA1 SPTAN1 SRCAP SSH1 ST18 ST8SIA1 STAB2 STAC3 STK31 STK38 STXBP5L SUMF2 SUPT6H SV2A SVIL SYCP2 SYNE1 SYNPO2 SYNRG SZT2 TAF1 TAF6L TARS1 TASOR2 TBC1D1 TBC1D2 TBC1D4 TBX5 TDRD6 TEK TEP1 TESK2 TESMIN TEX15 TEX55 TF TG TGFBR2 THEMIS TIMELESS TINAG TLL2 TLN2 TLR4 TLR6 TMC1 TMC2 TMEM132B TMEM132D TMEM59L TMPRSS15 TNC TNIK TNRC6A TNS1 TNS3 TOM1 TP53 TRAPPC8 TRIM24 TRIO TRIP12 TRPC3 TRPC4 TRPM1 TRPM3 TRPM7 TRPV5 TRRAP TTC17 TTF2 TTI1 TUBA3C TUBA4A TUBGCP5 TYR UBAP2 UBAP2L UBQLN3 UNC13B UNC5C USH2A UTP14C UTRN VNN1 VPS13A VPS13C VPS16 VPS52 WBP2NL WDFY3 WDR17 WDR5B WDR7 WHRN WNK1 WNK3 WNK4 XIRP2 XRN1 XYLT1 YBX1 YTHDF1 ZBED4 ZBTB18 ZBTB38 ZBTB41 ZBTB43 ZBTB5 ZEB1 ZFHX3 ZFYVE16 ZIM2 ZKSCAN1 ZKSCAN5 ZNF106 ZNF132 ZNF16 ZNF215 ZNF222 ZNF224 ZNF235 ZNF236 ZNF25 ZNF267 ZNF277 ZNF285 ZNF311 ZNF354A ZNF479 ZNF496 ZNF536 ZNF582 ZNF585B ZNF605 ZNF615 ZNF624 ZNF713 ZNF804A ZNF804B
Column: 1471-2105-15-86-S2.xlsx-ProteinStructureChain-Name
Caption: structures that we consider, such a task is beyond the scope of this paper [**2**]  Additional file 2Structure Files. A detailed list of which protein-structure combinations were used and what chains were selected  Click here for file

Genes (9): AKT1 BRAF HRAS IDE KRAS MAP2K4 NRAS PIK3CA TP53
Column: 1471-2105-15-86-S4.xlsx-Cheapest-Name
Caption: GraphPAC identified four proteins with clustering that are missed by the iPAC algorithm: DPP**4**  Additional file 4Results Summary. A summary of each structure’s most significant p-value for both iPAC and NMC  Click here for file

Genes (11): AKT1 BRAF DPP4 HRAS IDE KRAS NRAS NRP1 PCSK9 PIK3CA TP53
Column: 1471-2105-15-86-S4.xlsx-Farthest-Name

Genes (10): AKT1 BRAF EGFR HRAS IDE KRAS MAP2K4 NRAS PIK3CA TP53
Column: 1471-2105-15-86-S4.xlsx-Nearest-Name

Paper: PMC4024121
